Paper: PMC10764978
Gene lists read by software from the paper's tables and supplementary files (Rummagene). Names were converted to human gene symbols, whatever the organism studied; row order is not kept.

Column: JEV2-13-12403-s001.xlsx-Supplementary_Table_S2-Supplementary_Table_S2_List_of_the_862_EV_proteins_identified_in_the_present_study_by_nanoLC-MS_MS
Caption: and ME/CFS patients at any of the three time points (Figure S2 and Table **S1**)  Supporting Information  Click here for additional data file
Genes (856): PGM2 KRT9 KRT15 PON1 NSFL1C MPP1 LAMA2 ITPR1 TALDO1 S100A4 PSMA3 KRT77 BTK HSP90AB1 PCBP3 CCT5 COL1A1 PDCD6IP PRKAR1A CD84 GNAZ ARHGDIA S100A14 TREML1 PHB2 ACTN1 VDAC3 HSPB1 PTPRA TPM2 RAB1B S100A8 TUBA1C PTPN6 COLEC11 CANX ALB GP5 NCK2 LCN1 PIP4K2A ANO6 AZGP1 AP1B1 CD109 SLC2A14 SACM1L ARHGAP18 NME2 LTBP1 ACTA1 KRT17 SH3BGRL2 ITGA2 VAMP3 RASA3 UBA52 PGM1 RTN3 CNN2 GAPDH DCTN1 GNAQ EHD1 MAPRE2 CLIC4 LBP S100A6 SULT1A3 CCT3 PDE5A TMED2 SBSN CAPN1 GRB2 TUBB FHOD1 PDCD10 RAB7A PSMB4 HSPA9 RHOB KRT26 LAP3 SERPINC1 WASF2 PGAM1 PRDX5 TGFB1I1 HBA2 RAB10 PSMC6 SNCA YWHAG AQP1 GPLD1 PRKCA KNG1 ENO2 CFB CCT6A PROS1 PRKCD ARHGAP45 PRDX3 UBA1 GDI2 ADD2 C3 RAB5B CSRP1 APP ZG16B PCBP1 ADIPOQ GLOD4 GANAB TFRC KRT19 HPR DIAPH1 EEF1A1 JCHAIN SEPTIN6 SLC2A3 F5 SAR1A DUSP3 DMTN GRAP2 PLTP HLA-A SLC4A1 TPM3 KRT33B EPB42 SERPIND1 ENO1 ESAM ACTBL2 PPIB CNDP1 PSMA4 STAT5B GP1BB C6 ACTB UBA7 COPB1 SLC25A5 ITGA6 C1S UGGT1 TPP2 TKT CAMK1 KRAS TGM3 RALA C1RL APOB MGLL ZYX RAC2 F13A1 SKAP2 ATP5F1A KRT7 APMAP RHOG VTN HADH SERPINB12 PLEK PODXL NCKAP1 LYN DSG1 AHSG SND1 RAB32 RPN2 HRNR EIF4A1 CALML5 YWHAZ ZMPSTE24 SPARC APOA2 SEPTIN5 RAB8B APEH IDH2 APOA1 UBE2L5 NME1 RRAS CTTN KRT40 HSPA5 PLS3 RAB14 FLG2 EEF1D PNP TRIM11 MAPRE1 STX11 KRT85 KIF5A DTD1 MYLK EEF2 YWHAH HADHB RAP1B TGFBI PRPS2 CAND1 RTN4 APOH CD151 RAB5A GMPR ASAP2 LRG1 ANPEP RPL36A-HNRNPH2 PSMB8 CPN2 DBN1 TTYH3 ATP6V1A LY6G6F MYL9 P2RX1 VCP ARPC3 PYGB ORM2 MSN MDH1 ILK DSC1 EIF4B PSMC3 CLINT1 RTN1 TJP2 KLKB1 WDR1 SYTL4 DCTN2 YWHAQ STIM1 UBE2L3 PDLIM5 PIGR CDS2 TUBB6 TPI1 SAA1 TUBA1A ORM1 TUBB1 HRG COL1A2 AGT DNM2 H1-3 BLVRB KRT36 PZP PCYOX1 APOD KRT10 KRT2 CYRIB ACO2 C8G RAB6A DOK1 PLEC HBD AP2B1 C8A A1BG THBS1 HP CD226 UNC13D GSTM3 DLD CALD1 ACTR1B ANGPTL6 PPIF APOA4 AMPD2 IQGAP2 KALRN PECAM1 PDLIM7 RAB15 PSMA6 HSPA4 POTEE TYMP TPM4 HYOU1 PRKACG RAB6B SPTB TF STK26 ITGA2B TUBA8 ACTN4 DNM1L CSTA SEC31A ANXA11 ATP5PB RAB5C ACLY TMOD3 RAP1GAP2 SERPING1 CLDN5 CFL1 STAT5A ATP5F1B WAS ME2 HSD17B4 PRG4 SVEP1 GTPBP2 TWF2 CORO1B LDHA PSMB1 RPL24 AMBP PRKG1 DPYSL2 S100A9 SPTA1 CRKL RAP1A RAC1 GNAI2 CALU NNT HLA-B SFN CTSD SSC5D HNRNPCL1 EEF1A2 COTL1 PSMB3 JUP FERMT3 ACTR2 MASP1 DDOST KRT5 OLFM4 CALR POTEI HPRT1 CBR1 COL6A3 ANXA5 PYGL KRT13 F2 ACAT2 RALB ANXA1 TMEM40 ARPC4 SLC25A6 FLG VAPA TBCA SPTBN1 F8 DSTN PDIA4 ADAM10 PSMA2 PPBP EPB41L3 INPP5A VASP RSU1 COPB2 CNST FGG PRDX4 SELP LRBA IDH1 ROCK2 HSPA1B PPP2R1A MPO PTPRJ FGA IGLL5 TNIK PGD FCN1 CD9 STXBP2 SH3BGRL3 SERPINA10 PIP PRDX2 HSP90B1 UGP2 FHL1 ARPC5 KRT3 SERPINF2 CASP14 ATP2A1 PCMT1 PSMA7 SEPTIN7 TGFB1 C1QC MLEC SPTAN1 ITIH2 ECH1 PSMA8 PDIA3 ITIH3 APOF ATP5F1C MVP FN1 RHOA AFM LGALSL TUBB4B ANK1 DBNL ALOX12 CCT2 NAPA EPS15 ITGB3 C8B ALDOC ISOC1 EIF4A2 CAP1 TUBB4A RAB27B SULT1A1 KRT84 FLOT2 KRT4 DOK2 GPD2 RASGRP2 LRRFIP2 LDHB KRT82 LIMS1 TAGLN2 RAB37 APOC2 VWF KRT73 TST HSP90AA1 ACTR1A TCP1 C5 MYL3 RDX PPP1CA PON3 TBXAS1 LCP2 UBE2N PFKP STK25 CNN3 YWHAB PLG TUBA3D ARHGAP6 CALM2 FCER1G GUCY1B1 ATL3 TMOD1 GMFG LGALS7 B2M C7 ATIC FLNA COLEC10 HEG1 ARHGDIB EMD BLMH ANXA2 EPB41 PGAM4 CMTM5 TNC ITIH4 SAA2 PFKL ACTC1 PPIA BSG PSMD2 APCS C9 CD36 SARS1 LPA SOD2 CA1 MICAL1 SRC FGB EEF1G YES1 CLIC1 ITGB1 IPO7 PTGS1 HSPD1 POF1B AARS1 TUBA4A PRKCB PARVB COL6A1 MAGED2 HSPA6 SERPINA1 CRLF3 RAB13 PFN1 DSP COPA PF4 PSMC2 MDH2 SYNCRIP YWHAE CLTC SERPINB6 ALAD ALDOA SLC25A3 HADHA BASP1 TGM1 PSME1 ANXA3 STK24 KRT1 ST13 LUM HPX KRT34 PRDX6 PHB1 HSPA1L APOE STIP1 TMED10 MANF EZR CPT1A KPNB1 CLU LTF TUBA1B RAB1A ADD1 GSN ADH5 RHAG FASN VIM KRT79 LAMB1 LAMC1 APOM ABCC4 RAP2B NRGN CMIP XPNPEP1 CYCS CFHR1 MAOB CAPZA2 HPCAL1 PSMA1 ECM1 FYN CDC42 HSPE1-MOB4 CAST PRKAR2B TUFM PKP1 A2M CYFIP1 TTN ENDOD1 ARRB1 PGK1 STAT3 IGFALS GYPA ERBIN BCHE TTR ME1 PTPA PLA2G7 NCKAP1L ENO3 KRT31 COMP CAPNS1 KRT80 PAFAH1B2 SERPINB1 CD5L PDIA6 KRT86 C1R SLC44A1 TUBB2A AMY1A RAB35 H1-4 SAA2-SAA4 AK1 PRDX1 INF2 GSR CNP ARPC4-TTLL3 BIN2 C1QB PSMA5 CDSN CNDP2 PGLYRP2 RNH1 NID1 TMEM109 FCN3 ANXA7 PPP1CC STOM C4B HSPA8 KRT14 RELN CETP CLEC1B PACSIN2 MAPK14 PRKACA CP VDAC1 KRT16 ARF4 CAVIN2 CPN1 OLA1 ARHGAP1 GDI1 FBLN1 NHERF1 KRT83 F11R KRT6A RAB11B KRT78 MYL12A CAMP TUBAL3 GSTO1 WDR44 GARS1 GLO1 KRT6C FLOT1 FLII CTNNA1 APOC1 THBS4 APOL1 GPI TXNL1 KRT76 ETFA CCT7 SRGN TGM2 P4HB PTPN12 CFH RAB3C MMRN1 HMGB2 PRKACB TXN ABI1 ATP1A1 DAAM1 ITIH1 NHLRC2 NME1-NME2 ESYT1 SLC2A1 PSME2 PSTPIP2 TLN1 HNRNPK S100A7 CAPZA1 CS POLR2B AP2A1 PYGM GPX1 ARF1 C4BPA G6PD TMSB4X CAT ARPC2 RGS10 PRUNE1 EMILIN1 SERPINF1 KIF5B CKAP5 DPP3 APOC4 GP1BA ANKRD36B NEXN SERPINB3 ARPC1B C1QA CD47 VCL C4BPB TSPAN14 PDLIM1 CLTA ATP2A3 PRKCSH MBL2 TSPAN33 ACTN2 MYCT1 APOC3 F11 BCAP31 ACTR3 SERPINA3 SNAP23 DCD ATP2A2 EIF5A H2AC11 KRT6B GNB1 CCT8 LYSMD3 H4C1 HBB GNB2 CA2 THBS3 FCGBP PTPRC CDC42BPB SEPTIN11 SOD1 SLC44A2 HK1 PKM RAB8A CCL5 F13B SERPINA5 UBASH3B AP1M1 TPM1 VDAC2 LOC100653049 PPP1R7 C4A ICAM2 LGALS3BP GNA13 NAP1L1 ARG1 HLA-G MYH9 LASP1 PARK7 CORO1A GC MYH14 FYB1 HBG2 FERMT1 CMPK1 CCT4 EHD3 GSTP1 HLA-E EEF1B2 ADAMTS13 NAP1L4 PRSS1 MYL6 CORO1C APLP2 TUBA4B JAM3 RPN1 RAD23B H2BC5 HSPE1 MPIG6B STX7 RHOC CAPZB FCN2 CYB5R3 KIF2A

Column: JEV2-13-12403-s001.xlsx-Supplementary_Table_S4-Supplementary_Table_S4_Mean_15_min_0_h_ratios_of_EV_proteins_in_ME_CFS; JEV2-13-12403-s001.xlsx-Supplementary_Table_S5-Supplementary_Table_S5_Mean_15_min_0_h_ratios_of_EV_proteins_in_controls
Caption: and ME/CFS patients at any of the three time points (Figure S2 and Table **S1**)  Supporting Information  Click here for additional data file
Genes (299): HPR PRDX5 RASA3 CD9 C1QA PDE5A SERPINB1 G6PD KPNB1 PLEK RAB27B C4BPB SERPINA1 VDAC3 SEPTIN2 LDHB SELP HSP90AA1 HLA-B HP IDH2 PRKAR1A RAB6A ALDOA C4BPA MYL9 FCN2 C4A ITGB3 RAP2B TUBA8 ADIPOQ HBA1 FN1 WDR1 SAA2-SAA4 MDH2 PGK1 SNAP23 FYB1 ILK GP5 TXN ARPC1B F11R GAPDH CCT8 ITGB1 TKT PLG SERPINA3 NME1-NME2 VWF CD36 PON1 SPARC YWHAE SSC5D ENO2 GP1BA TAGLN2 C9 INF2 GC CLTC PLTP HSPD1 GNAI2 HSP90AB1 CPN1 PDLIM1 ACTR3 GSN TTR CFH CLDN5 SOD2 IGLL5 PPBP ATP5F1B LTBP1 PECAM1 RAB10 AMBP RAB1B ARPC5 TPM4 TPI1 HBD EEF1A1 LDHA SEPTIN7 CAVIN2 GPI SERPING1 CFL1 PDIA3 DNM1L ITGA2B TUBA4A PARVB A1BG S100A9 C5 YWHAH UBA1 PYGB HSP90B1 LGALSL MYL6 PRDX6 CYFIP1 ATP5F1A CAPN1 ARHGDIB CALM2 DSP VCL YWHAZ TALDO1 PRDX2 CFB FCGBP VCP B2M DMTN GNB2 MBL2 HBB HSPA8 ATP2A2 FGG CCT7 PGD ITIH4 HSPA1A CAPZB PPIA EMILIN1 TGFB1 PPIB FGA ATP2A3 F13A1 MYH9 SNCA ANXA5 UBA52 MYLK HPX TWF2 LYN FCN3 CCT2 VTN CALD1 CAP1 TUBB1 P4HB SH3BGRL3 ORM2 PRG4 YWHAQ CCT6A LASP1 CD5L SPTB MSN CNN2 NAP1L1 CALR PARK7 F5 C3 PIGR CPN2 RASGRP2 PFN1 C4B C6 MAPRE2 PLEC RAP1B CDC42 FLG2 PKM BIN2 ALB EPB42 ENO1 ROCK2 AGT NEXN PZP GNAQ ARPC4 IQGAP2 COLEC11 DBN1 TF HRG RAB7A COTL1 C1QC CANX ACTR2 ICAM2 TYMP YWHAB SLC4A1 TLN1 A2M PSTPIP2 LPA JCHAIN TMOD3 ACTB VASP C1S DBNL RAB14 CCT5 ORM1 GSTP1 CYB5R3 TUBB ITIH2 FERMT3 PF4 HSPA5 PRSS1 AZGP1 MMRN1 RAB1A APP STX11 ANXA2 EHD3 PCYOX1 CORO1A CAPZA2 CAT ACTN4 HK1 JUP DIAPH1 ITIH1 PROS1 C1R THBS1 RAB11B CA2 GSTO1 TUBB4B DSG1 EPB41 PNP SERPINF2 PTPN6 ITGA2 PTGS1 ARPC2 RAB8A GDI2 SLC25A5 KNG1 TNC EEF1G YWHAG GP1BB PRDX1 CORO1C SRC ANXA7 AHSG CLU HSPB1 STOM ZYX SERPINC1 C1QB MYL12A GDI1 CLIC1 RSU1 LGALS3BP EHD1 SLC2A1 HLA-A RAB6B SPTA1 UGP2 FLNA APCS FGB PDIA6 F8 STXBP2 SAR1A

Column: JEV2-13-12403-s001.xlsx-Supplementary_Table_S13-Unnamed_1
Caption: and ME/CFS patients at any of the three time points (Figure S2 and Table **S1**)  Supporting Information  Click here for additional data file
Genes (255): ITIH1 PYGB RSU1 ITIH2 C1QA ACTR3 RAP2B SPARC DMTN PPIB UBA1 ITGB1 RAB11B ILK LASP1 CLU DSG1 NEXN TMOD3 PROS1 PLEK PLG SNAP23 IGLL5 PKM SERPINF2 PECAM1 TXN CYB5R3 HPX TWF2 PRDX1 PTGS1 PNP EHD1 DBNL IQGAP2 ICAM2 PGD CPN1 C1S CALD1 CD5L CLIC1 MYH9 F11R GSTO1 MBL2 CFL1 RAB1A ITGB3 PRDX2 GP1BA ATP2A3 FLNA PPBP ANXA2 EEF1A1 FERMT3 COLEC11 VASP ATP2A2 TUBA8 GP1BB CAPN1 GAPDH CCT5 TUBB CFH YWHAZ AGT INF2 PGK1 TYMP YWHAQ DBN1 AMBP ANXA7 G6PD C5 EPB42 VCL CD36 HSP90AA1 ARPC1B STX11 YWHAB SRC LDHA CAP1 GDI1 ACTB RAB8A ALDOA MYLK PZP PDIA6 VWF YWHAG PON1 SERPING1 TPI1 HSPA1A C4BPA UGP2 ACTR2 LDHB GNB2 GNAQ DIAPH1 FYB1 C4B RAB14 ANXA5 CAPZA2 CLTC F13A1 CALR HSP90AB1 CAPZB KNG1 FGB HK1 TLN1 SH3BGRL3 GDI2 ZYX JCHAIN ROCK2 EPB41 PDIA3 C1QC APP LGALS3BP TPM4 RAB27B PDE5A HSPA5 TALDO1 GSTP1 HP SAR1A KPNB1 DNM1L MAPRE2 GNAI2 SNCA SLC25A5 PIGR CCT7 TAGLN2 RAB6B WDR1 PLEC SEPTIN2 LGALSL CYFIP1 COTL1 SELP ACTN4 PTPN6 CD9 RAP1B LTBP1 CALM2 PRDX5 PPIA CAVIN2 LYN TUBB4B TGFB1 CCT8 THBS1 ATP5F1B B2M FCN3 FN1 SEPTIN7 ITGA2 GP5 C4A YWHAH ATP5F1A MYL9 PRKAR1A FGG RASA3 C4BPB C3 P4HB STXBP2 TUBB1 C6 MMRN1 ENO2 RAB6A TKT RASGRP2 PDLIM1 ENO1 NAP1L1 EHD3 SERPINC1 ITIH4 CDC42 PSTPIP2 CA2 CCT2 CANX C1R EEF1G CPN2 ARPC2 LPA PARVB MDH2 BIN2 YWHAE ORM2 PARK7 IDH2 HSPD1 ITGA2B ARPC4 MSN SERPINB1 HSPB1 FCN2 MYL12A ARHGDIB VDAC3 GPI EMILIN1 RAB10 ARPC5 HSP90B1 FGA MYL6 CORO1A RAB7A PRDX6 STOM CLDN5 PRG4 UBA52 HSPA8 VCP CNN2 CORO1C TUBA4A CCT6A PFN1 SOD2 RAB1B GSN
